Paper: PMC12581457
Gene lists read by software from the paper's tables and supplementary files (Rummagene). Names were converted to human gene symbols, whatever the organism studied; row order is not kept.

Column: 40360_2025_Article_994.nxml-Table_2-Core_targets; 40360_2025_994_MOESM3_ESM.xls-Sheet1-Pathway_enrichment_analyses_of_core_genes
Genes (5): EGFR, ICAM1, MMP2, MMP9, TNF

Column: 40360_2025_994_MOESM1_ESM.xls-Genes_for_8_pollutants_in_Targe-Genes_for_8_air_pollutants_in_TargetNet_database
Genes (208): ABCB1, ABCG2, ACE, ADK, ADORA1, ADORA3, ADRA1A, ADRA2A, ADRA2B, AHR, AKR1C3, ALOX15, ALPL, ANPEP, APOBEC3A, APOBEC3G, APP, AR, ATP4A, BCHE, BCL2A1, CA1, CA12, CA13, CA14, CA2, CA4, CA5A, CA5B, CA6, CA7, CA9, CACNA1B, CACNA1H, CASP3, CASP9, CASR, CDC25B, CDC42, CDC7, CDK1, CDK2, CDK4, CDK5, CES1, CES2, CHEK2, CHRFAM7A, CHRM4, CHRM5, CLK1, CNR2, CSNK2A1, CTDSP1, CTSB, CTSG, CTSK, CTSL, CXCR2, CYP11B1, CYP11B2, CYP17A1, CYP19A1, CYP1A2, CYP2C19, CYP2C9, CYP2D6, DHFR, DHODH, DNMT1, DPP4, DPP7, DPP8, DPP9, DRD2, DRD3, DRD5, DUSP3, EPHX2, ESR1, ESR2, FAAH, FDPS, FFAR1, FLT3, FOLH1, GALR3, GPBAR1, GPR35, GRIA2, GRIN2B, GRM2, GRM4, GSK3A, GSK3B, HCAR2, HDAC2, HDAC4, HDAC6, HNF4A, HRH2, HRH3, HRH4, HSD11B1, HSD11B2, HSD17B1, HSD17B2, HSD17B3, HTR1D, HTR1E, HTR1F, HTR5A, ICAM1, ICMT, IMPDH2, IRAK4, JAK2, KCNA3, KCNH2, KIF11, LIPE, LRRK2, LTA4H, MAOA, MAOB, MAPK10, MCL1, METAP2, MGLL, MIF, MMP12, MMP9, NCSTN, NOS3, NPY5R, NR1H3, NR2E3, NR2F2, NR3C2, OPRL1, P2RX7, PARP1, PDE10A, PDE3A, PDE4A, PDE4D, PDE7A, PDGFRA, PGR, PIK3CB, PIM1, PIM2, PLA2G1B, PLA2G2A, PLAT, PLAU, PLIN1, PLIN5, PNMT, PNP, PRKACA, PRKCB, PRKCE, PRKCG, PRSS2, PSENEN, PTGER2, PTGES, PTGFR, PTGS1, PTGS2, PTK2, PTPN1, PTPN7, PTPRC, RARA, RARB, RARG, RELA, RIPK2, ROCK1, ROCK2, RORA, RPS6KA3, RPS6KB1, S1PR1, S1PR2, S1PR3, S1PR4, S1PR5, SCN5A, SIRT1, SIRT2, SLC6A2, SLC6A3, SLC6A4, SLC6A9, SLC9A1, SRD5A1, STS, SYK, TAAR1, TERT, THRB, TLR9, TMIGD3, TUBA1A, XDH

Column: 40360_2025_994_MOESM1_ESM.xls-Genes_for_8_pollutants_in_Targe-Unnamed_1
Genes (185): ABCG2, ACE, ADORA1, ADRA1A, ADRA2A, ADRA2B, AHR, AKR1C3, ALOX15, ALPL, ANPEP, APOBEC3A, APOBEC3G, APP, BCL2A1, CA1, CA12, CA13, CA14, CA2, CA4, CA5A, CA5B, CA6, CA7, CA9, CACNA1B, CACNA1H, CASP3, CASP9, CDC25B, CDC42, CDC7, CDK1, CDK2, CDK5, CES1, CES2, CHEK2, CHRFAM7A, CHRM4, CHRM5, CLK1, CNR1, CNR2, CSNK2A1, CTDSP1, CTSB, CTSG, CTSK, CTSL, CYP11B1, CYP11B2, CYP17A1, CYP19A1, CYP1A2, CYP2C19, CYP2C9, CYP2D6, DHODH, DNMT1, DPP4, DPP7, DPP8, DPP9, DRD2, DRD5, DUSP3, ELANE, EPHX2, ESR1, ESR2, FAAH, FDPS, FOLH1, FYN, GALR3, GPBAR1, GPR35, GRIA2, GRIN2B, GRM2, GRM4, GSK3A, GSK3B, HCAR2, HDAC2, HDAC4, HDAC6, HNF4A, HRH2, HRH3, HRH4, HSD11B1, HSD11B2, HSD17B1, HSD17B2, HSD17B3, HSP90AB1, HTR1E, HTR1F, HTR5A, HTR7, IRAK4, JAK2, KCNH2, KIF11, LIPE, LRRK2, MAOA, MAOB, MAPK10, MCL1, METAP2, MGLL, MIF, MMP2, MMP3, MMP8, MMP9, NCSTN, NOS3, NR1H3, NR2E3, NR2F2, OPRL1, P2RX7, PARP1, PDE7A, PDGFRA, PGR, PIM1, PIM2, PLA2G1B, PLAT, PLIN1, PLIN5, PNMT, PNP, PRKACA, PRKCE, PRSS2, PSENEN, PTGER2, PTGES, PTGFR, PTGS1, PTGS2, PTPN1, PTPN22, PTPN7, PTPRC, RARA, RARB, RARG, RELA, RIPK2, RORA, RPS6KA3, RPS6KB1, S1PR1, S1PR2, S1PR3, S1PR4, S1PR5, SCN5A, SIGMAR1, SIRT1, SIRT2, SLC6A2, SLC6A3, SLC6A4, SLC9A1, SRD5A1, SRD5A2, STS, TAAR1, TERT, THRB, TLR9, TNF, TUBA1A, TUBB2B, TYMS, XDH

Column: 40360_2025_994_MOESM1_ESM.xls-Genes_for_8_pollutants_in_Targe-Unnamed_2
Genes (168): ABCG2, ACE, ADORA1, ADRA1A, ADRA2A, ADRA2B, AHR, AKR1C3, ALOX15, ALPL, ANPEP, APH1A, APH1B, APOBEC3A, APOBEC3G, APP, BCL2A1, CA1, CA12, CA13, CA14, CA2, CA4, CA5A, CA5B, CA6, CA7, CA9, CACNA1B, CACNA1H, CASP3, CASP9, CDC25B, CDC42, CDC7, CDK1, CDK2, CDK5, CES1, CES2, CHRFAM7A, CHRM4, CHRM5, CLK1, CNR2, CSNK2A1, CTDSP1, CTSG, CTSK, CTSL, CYP11B1, CYP11B2, CYP17A1, CYP19A1, CYP1A2, CYP2C19, CYP2C9, DNMT1, DPP4, DPP7, DPP8, DPP9, DRD2, DRD5, DUSP3, ELANE, EPHX2, ESR1, ESR2, FAAH, FDPS, FOLH1, FYN, GALR3, GPBAR1, GPR35, GRIA2, GRM2, GRM4, GSK3A, GSK3B, HCAR2, HDAC1, HDAC2, HDAC3, HDAC4, HDAC6, HNF4A, HRH2, HRH3, HRH4, HSD17B1, HSD17B2, HSD17B3, HTR1E, HTR1F, HTR5A, IRAK4, KIF11, LIPE, MAOB, MAPK10, MAPK11, MCL1, MDM2, METAP2, MGLL, MIF, MMP8, MMP9, NCSTN, NOS3, NR1H3, NR2E3, NR2F2, P2RX7, PARP1, PDE3A, PDE4A, PDE4B, PDE4D, PDE7A, PGR, PLA2G1B, PLAT, PLIN1, PLIN5, PNMT, PNP, PRKACA, PRSS2, PSEN1, PSEN2, PSENEN, PTGER2, PTGES, PTGFR, PTGS1, PTGS2, PTPN1, PTPN2, PTPN22, PTPN7, PTPRC, RARA, RARB, RELA, RIPK2, RORA, RPS6KA3, RPS6KB1, S1PR1, S1PR2, S1PR4, S1PR5, SIGMAR1, SIRT1, SIRT2, SLC6A2, SLC9A1, SRD5A2, STS, TERT, TGM2, TLR9, TNF, TUBA1A, XDH

Column: 40360_2025_994_MOESM1_ESM.xls-Genes_for_8_pollutants_in_Targe-Unnamed_3
Genes (189): ABCB1, ABCG2, ACE, ADORA1, ADRA1A, ADRA2A, ADRA2B, AHR, AKR1C3, ALOX15, ALPL, ANPEP, APOBEC3A, APOBEC3G, APP, AR, ATP4A, BCL2A1, CA1, CA12, CA13, CA14, CA2, CA4, CA5A, CA5B, CA6, CA7, CA9, CACNA1B, CACNA1H, CASP3, CASP9, CDC25B, CDC42, CDC7, CDK1, CDK2, CDK5, CDK5R1, CES1, CES2, CHEK2, CHRFAM7A, CHRM4, CHRM5, CLK1, CNR1, CNR2, CSNK2A1, CTDSP1, CTSB, CTSG, CTSK, CTSL, CYP11B1, CYP11B2, CYP17A1, CYP19A1, CYP1A2, CYP2C19, CYP2C9, CYP2D6, DHODH, DNMT1, DPP4, DPP7, DPP8, DPP9, DRD1, DRD2, DRD5, DUSP3, EGLN1, EPHX2, ESR1, ESR2, FDPS, FFAR1, FOLH1, GALR3, GPBAR1, GPR35, GRIA2, GRM2, GRM4, GSK3A, GSK3B, HCAR2, HDAC1, HDAC2, HDAC3, HDAC4, HDAC6, HNF4A, HRH2, HRH3, HRH4, HSD11B1, HSD11B2, HSD17B1, HSD17B2, HSD17B3, HSP90AA1, HTR1A, HTR1E, HTR1F, HTR5A, HTR7, IMPDH2, IRAK4, JAK1, JAK2, KIF11, LIPE, LRRK2, MAOA, MAOB, MAP2K1, MAPK10, MCL1, METAP2, MGLL, MIF, MMP2, MMP8, MMP9, NOS3, NR1H3, NR2E3, NR2F2, NR3C2, P2RX7, PARP1, PDE10A, PDE4D, PDE5A, PDE7A, PDGFRA, PGR, PIK3CB, PIM1, PLA2G1B, PLIN1, PLIN5, PNMT, PNP, PRKACA, PRKCE, PRSS2, PSENEN, PTGER2, PTGES, PTGFR, PTGS1, PTGS2, PTK2, PTPN22, PTPN7, PTPRC, RARA, RARB, RARG, RELA, RIPK2, RORA, RPS6KA3, RPS6KB1, S1PR1, S1PR2, S1PR3, S1PR4, S1PR5, SIGMAR1, SIRT1, SIRT2, SLC6A2, SLC6A3, SLC6A4, SLC9A1, SRD5A1, SRD5A2, STS, TAAR1, TERT, TLR9, TNF, TUBA1A, XDH

Column: 40360_2025_994_MOESM1_ESM.xls-Genes_for_8_pollutants_in_Targe-Unnamed_4
Genes (193): ABCG2, ACE, ADORA1, ADORA2A, ADORA3, ADRA1A, ADRA2A, ADRA2B, AHR, AKR1C3, ALOX15, ALPL, ANPEP, APOBEC3A, APOBEC3G, APP, AQP1, ATP4A, BCL2A1, CA1, CA12, CA13, CA14, CA2, CA4, CA5A, CA5B, CA6, CA7, CA9, CACNA1H, CASP9, CDC25B, CDC42, CDC7, CDK1, CDK2, CDK4, CDK5, CDK7, CDK9, CES1, CES2, CHEK2, CHRFAM7A, CHRM3, CHRM4, CHRM5, CLK1, CLK4, CNR2, CSNK2A1, CTDSP1, CTSG, CTSK, CTSL, CYP11B1, CYP11B2, CYP17A1, CYP19A1, CYP1A2, CYP2C19, CYP2C9, CYP2D6, DHODH, DNMT1, DPP4, DPP7, DPP8, DPP9, DRD2, DRD5, DUSP3, ELANE, EPHX2, ESR1, ESR2, FAAH, FDPS, FOLH1, FYN, GALR3, GPBAR1, GPR35, GRIA2, GRIN2B, GRM2, GRM4, GSK3A, GSK3B, HCAR2, HDAC4, HDAC6, HNF4A, HRH2, HRH3, HRH4, HSD11B1, HSD11B2, HSD17B1, HSD17B2, HSD17B3, HSP90AA1, HTR1E, HTR1F, HTR5A, ICMT, IKBKB, IRAK4, JAK2, KIF11, LIPE, LRRK2, LTA4H, MAOA, MAOB, MAP2K1, MAPK10, MCL1, METAP2, MGLL, MIF, MLYCD, MMP9, NOS3, NR1H3, NR2E3, NR2F2, NR3C2, NTRK1, OPRL1, P2RX7, PARP1, PDE3A, PDE4A, PDE4D, PDE7A, PDGFRA, PGR, PIK3CA, PIK3CB, PIK3CG, PIM1, PIM2, PLA2G1B, PLA2G2A, PLIN1, PLIN5, PNMT, PNP, PRKACA, PRKCE, PRSS2, PSENEN, PTGER2, PTGES, PTGFR, PTGS1, PTGS2, PTK2, PTPN1, PTPN7, PTPRC, RARA, RARB, RELA, RIPK2, ROCK1, RORA, RPS6KA3, RPS6KB1, S1PR1, S1PR2, S1PR4, S1PR5, SCN5A, SIGMAR1, SIRT1, SIRT2, SLC6A2, SLC6A3, SLC6A4, SLC9A1, SRD5A1, SRD5A2, STS, SYK, TERT, TLR9, TMIGD3, TNF, TUBA1A, XDH

Column: 40360_2025_994_MOESM1_ESM.xls-Genes_for_8_pollutants_in_Targe-Unnamed_5
Genes (214): ABCB1, ABCG2, ABL1, ACE, ADK, ADORA1, ADORA2A, ADORA3, ADRA1A, ADRA1D, ADRA2A, ADRA2B, AHR, AKR1C3, ALOX15, ALPL, ANPEP, APOBEC3A, APOBEC3G, APP, AR, ATP4A, BCHE, BCL2A1, CA1, CA12, CA13, CA14, CA2, CA4, CA5A, CA5B, CA6, CA7, CA9, CACNA1B, CACNA1H, CASP3, CASP9, CASR, CDC25B, CDC42, CDC7, CDK1, CDK2, CDK4, CDK5, CES1, CES2, CHRFAM7A, CHRM3, CHRM4, CHRM5, CLK1, CLK4, CMA1, CNR1, CNR2, CSNK2A1, CTDSP1, CTSB, CTSG, CTSL, CXCR2, CYP11B1, CYP11B2, CYP17A1, CYP19A1, CYP1A2, CYP2C19, CYP2C9, CYP2D6, CYP3A4, DHFR, DHODH, DNMT1, DRD2, DRD3, DRD4, DRD5, DUSP3, EGFR, EGLN1, EPHX2, ESR1, ESR2, FDPS, FFAR1, FLT1, FLT3, GALR3, GPBAR1, GPR35, GRIA2, GRIN2B, GRM2, GRM4, GSK3A, GSK3B, HCAR2, HCRTR1, HDAC4, HDAC6, HNF4A, HRH2, HRH3, HRH4, HSD11B1, HSD11B2, HSD17B1, HSD17B2, HSD17B3, HTR1D, HTR1E, HTR1F, HTR5A, ICAM1, ICMT, IMPDH2, IRAK4, JAK2, KCNA3, KCNA5, KCNH2, KDR, KIF11, LCK, LIPE, LTA4H, MAOA, MAOB, MAPK10, MAPK14, MAPK8, MAPK9, MCL1, METAP2, MGLL, MIF, MMP12, MMP9, NOS3, NPBWR1, NPY5R, NR1H3, NR2E3, NR2F2, NR3C1, NR3C2, OPRL1, P2RX7, PARP1, PDE10A, PDE2A, PDE3A, PDE4A, PDGFRA, PGR, PIM1, PIM2, PLA2G1B, PLAU, PLIN1, PLIN5, PRKCB, PRKCE, PRKCG, PRSS2, PTGER2, PTGES, PTGS1, PTGS2, PTK2, PTPN1, PTPN22, PTPN7, PTPRC, RARA, RARB, RARG, RELA, RET, RIPK2, ROCK1, RORA, RPS6KB1, S1PR1, S1PR2, S1PR3, S1PR4, S1PR5, SCN5A, SIGMAR1, SIRT1, SIRT2, SLC6A2, SLC6A3, SLC6A4, SLC6A9, SLC9A1, SOAT1, SRC, STS, SYK, TAAR1, TERT, TGFBR1, TLR9, TMIGD3, TNF, TUBA1A, TUBB2B, VCAM1, XDH

Column: 40360_2025_994_MOESM1_ESM.xls-Genes_for_8_pollutants_in_Targe-Unnamed_6
Genes (205): ABCB1, ABCG2, ACE, ADORA1, ADRA1A, ADRA2A, ADRA2B, AHR, AKR1C3, ALOX15, ALPL, ANPEP, APH1B, APOBEC3A, APOBEC3G, APP, ATP4A, BCHE, BCL2A1, CA1, CA12, CA13, CA14, CA2, CA4, CA5A, CA5B, CA6, CA7, CA9, CACNA1B, CACNA1H, CASP3, CASP9, CDC25B, CDC42, CDC7, CDK1, CDK2, CDK4, CDK5, CES1, CES2, CHEK2, CHRFAM7A, CHRM3, CHRM4, CHRM5, CLK1, CSNK2A1, CTDSP1, CTSB, CTSG, CTSK, CTSL, CYP11B1, CYP11B2, CYP17A1, CYP19A1, CYP1A2, CYP2C19, CYP2C9, CYP2D6, DNMT1, DPP4, DPP7, DPP8, DPP9, DRD1, DRD2, DRD5, DUSP3, ELANE, EPHX2, ESR1, ESR2, FAAH, FDPS, FFAR1, FLT3, FOLH1, FYN, GALR3, GPBAR1, GPR35, GRIA2, GRM2, GRM4, GSK3A, GSK3B, HCAR2, HDAC1, HDAC2, HDAC3, HDAC4, HDAC6, HNF4A, HRH2, HRH3, HRH4, HSD11B1, HSD11B2, HSD17B1, HSD17B2, HSD17B3, HSP90AA1, HTR1E, HTR1F, HTR5A, IMPDH2, IRAK4, JAK1, JAK2, KCNA3, KIF11, LIPE, LRRK2, LTA4H, MAOA, MAOB, MAP2K1, MAPK10, MAPK11, MCL1, METAP2, MGLL, MIF, MLYCD, MMP2, MMP8, MMP9, NCSTN, NOS3, NPY5R, NR1H3, NR2E3, NR2F2, NR3C2, OPRL1, P2RX7, PARP1, PDE3A, PDE4D, PDE5A, PDE7A, PDGFRA, PGR, PIM1, PLA2G1B, PLAT, PLIN1, PLIN5, PNMT, PNP, PRKACA, PRKCB, PRKCE, PRKCG, PRSS2, PSEN1, PSENEN, PTGER2, PTGES, PTGFR, PTGS1, PTGS2, PTK2, PTPN1, PTPN22, PTPN7, PTPRC, RARA, RARB, RARG, RELA, RIPK2, ROCK1, RORA, RPS6KA3, RPS6KB1, S1PR1, S1PR2, S1PR3, S1PR4, S1PR5, SCN5A, SIGMAR1, SIRT1, SIRT2, SLC6A2, SLC6A4, SLC6A9, SLC9A1, SRD5A1, SRD5A2, STS, SYK, TERT, TGM2, THRA, THRB, TLR9, TNF, TUBA1A, XDH

Column: 40360_2025_994_MOESM1_ESM.xls-Genes_for_8_pollutants_in_Targe-Unnamed_7
Genes (207): ABCB1, ABCG2, ACE, ADORA1, ADORA2A, ADORA3, ADRA1A, ADRA2A, ADRA2B, AHR, AKR1C3, ALOX15, ALPL, ANPEP, APOBEC3A, APOBEC3G, APP, AR, ATP4A, BCHE, BCL2A1, CA1, CA12, CA13, CA14, CA2, CA4, CA5A, CA5B, CA6, CA7, CA9, CACNA1B, CACNA1H, CASP3, CASP9, CASR, CCR4, CDC25B, CDC42, CDC7, CDK1, CDK2, CDK4, CDK5, CDK9, CES1, CES2, CHEK2, CHRFAM7A, CHRM3, CHRM4, CHRM5, CLK1, CNR1, CNR2, CSNK2A1, CTDSP1, CTSG, CTSL, CXCR2, CYP11B1, CYP11B2, CYP17A1, CYP19A1, CYP1A2, CYP2C19, CYP2C9, CYP2D6, CYP3A4, DHFR, DHODH, DNMT1, DRD2, DRD3, DRD4, DRD5, DUSP3, ESR1, ESR2, FDPS, FGFR1, FLT3, GALR3, GPBAR1, GPR35, GRIA2, GRIN2B, GRM2, GRM4, GSK3A, GSK3B, HCAR2, HCRTR1, HDAC2, HDAC4, HDAC6, HNF4A, HRH2, HRH4, HSD11B1, HSD17B1, HSD17B2, HSD17B3, HTR1A, HTR1D, HTR1E, HTR1F, HTR5A, HTR6, HTR7, ICAM1, IKBKB, IRAK4, JAK2, KCNA3, KCNA5, KCNH2, KDR, KIF11, LCK, LIPE, LTA4H, MAOA, MAOB, MAPK10, MAPK11, MAPK8, MAPK9, MAPKAPK2, MCL1, METAP2, MGLL, MIF, MMP12, NOS1, NOS3, NPBWR1, NPY5R, NR1H3, NR2E3, NR2F2, NR3C2, OPRL1, P2RX7, PARP1, PDE10A, PDE2A, PDE3A, PDE4A, PDE4B, PDE4D, PDE7A, PDGFRA, PGR, PIK3CB, PIK3CG, PIM1, PIM2, PIM3, PLA2G1B, PLAT, PLAU, PLIN1, PLIN5, PNMT, PNP, PRKACA, PRKCB, PRKCE, PRKCG, PTGES, PTGS1, PTGS2, PTK2, PTPN1, PTPN7, PTPRC, RELA, RET, RIPK2, ROCK1, RORA, RPS6KA3, RPS6KB1, S1PR1, S1PR2, S1PR3, S1PR4, SCN5A, SIRT1, SIRT2, SLC6A2, SLC6A3, SLC6A4, SLC9A1, SMO, SOAT1, STS, TAAR1, TERT, TGFBR1, TLR9, TMIGD3, TNF, TUBA1A, XDH

Column: 40360_2025_994_MOESM1_ESM.xls-16_genes_for_toluene_in_SEA-16_genes_for_toluene_in_SEA_associated_with_air_pollutants
Genes (16): ACHE, CES1, CES2, CTBP2, DBH, HMBS, KCNN4, KIF11, MPI, NFE2L2, NLRP1, RGS4, RGS8, SLC22A2, SLC22A3, TAAR1

Column: 40360_2025_994_MOESM1_ESM.xls-9_gene_for_naphthalene_in_SEA-9_gene_for_naphthalene_in_SEA_associated_with_air_pollutants
Genes (9): ACHE, BCHE, CA3, CA5B, CES1, CES2, CYP2A6, HPRT1, PLCG1

Column: 40360_2025_994_MOESM1_ESM.xls-330_genes_related_with_air_poll-330_air_pollutants-related_target_genes
Genes (285): ABCB1, ABCG2, ABL1, ACE, ADK, ADORA1, ADORA3, ADRA1A, ADRA1D, ADRA2A, ADRA2B, AHR, AKR1C3, ALOX15, ALPL, ANPEP, APH1A, APH1B, APOBEC3A, APOBEC3G, APP, AR, ATP4A, BCHE, BCL2A1, CA1, CA12, CA13, CA14, CA2, CA3, CA4, CA5A, CA5B, CA6, CA7, CA9, CACNA1B, CACNA1H, CASP3, CASP9, CASR, CCR4, CDC25B, CDC42, CDC7, CDK1, CDK2, CDK4, CDK5, CDK5R1, CDK7, CDK9, CES1, CES2, CHEK2, CHRFAM7A, CHRM4, CHRM5, CLK1, CLK4, CMA1, CNR2, CSNK2A1, CTBP2, CTDSP1, CTSB, CTSG, CTSK, CTSL, CXCR2, CYP11B1, CYP11B2, CYP17A1, CYP19A1, CYP1A2, CYP2A6, CYP2C19, CYP2C9, CYP2D6, CYP3A4, DBH, DHFR, DHODH, DNMT1, DPP4, DPP7, DPP8, DPP9, DRD2, DRD3, DRD5, DUSP3, EGFR, EGLN1, ELANE, EPHX2, ESR1, ESR2, FAAH, FDPS, FFAR1, FGFR1, FLT1, FLT3, FOLH1, FYN, GALR3, GPBAR1, GPR35, GRIA2, GRIN2B, GRM2, GRM4, GSK3A, GSK3B, HCAR2, HCRTR1, HDAC1, HDAC2, HDAC3, HDAC4, HDAC6, HMBS, HNF4A, HPRT1, HRH2, HRH3, HRH4, HSD11B1, HSD11B2, HSD17B1, HSD17B2, HSD17B3, HSP90AA1, HSP90AB1, HTR1D, HTR1E, HTR1F, HTR5A, ICAM1, ICMT, IKBKB, IMPDH2, IRAK4, JAK1, JAK2, KCNA3, KCNA5, KCNH2, KCNN4, KDR, KIF11, LCK, LIPE, LRRK2, LTA4H, MAOA, MAOB, MAP2K1, MAPK10, MAPK11, MAPK14, MAPK8, MAPK9, MAPKAPK2, MCL1, MDM2, METAP2, MGLL, MIF, MLYCD, MMP12, MMP2, MMP3, MMP8, MMP9, MPI, NCSTN, NFE2L2, NLRP1, NOS3, NPBWR1, NPY5R, NR1H3, NR2E3, NR2F2, NR3C1, NR3C2, NTRK1, OPRL1, P2RX7, PARP1, PDE10A, PDE2A, PDE3A, PDE4A, PDE4B, PDE4D, PDE5A, PDE7A, PDGFRA, PGR, PIK3CA, PIK3CB, PIK3CG, PIM1, PIM2, PIM3, PLA2G1B, PLA2G2A, PLAT, PLAU, PLCG1, PLIN1, PLIN5, PNMT, PNP, PRKACA, PRKCB, PRKCE, PRKCG, PRSS2, PSEN1, PSEN2, PSENEN, PTGER2, PTGES, PTGFR, PTGS1, PTGS2, PTK2, PTPN1, PTPN2, PTPN22, PTPN7, PTPRC, RARA, RARB, RARG, RELA, RET, RGS4, RGS8, RIPK2, ROCK1, ROCK2, RORA, RPS6KA3, RPS6KB1, S1PR1, S1PR2, S1PR3, S1PR4, S1PR5, SCN5A, SIRT1, SIRT2, SLC22A2, SLC22A3, SLC6A2, SLC6A3, SLC6A4, SLC6A9, SLC9A1, SMO, SOAT1, SRC, SRD5A1, SRD5A2, STS, SYK, TAAR1, TERT, TGFBR1, TGM2, THRA, THRB, TLR9, TMIGD3, TNF, TUBA1A, TYMS, VCAM1, XDH

Column: 40360_2025_994_MOESM2_ESM.xls-26_genes_in_OMIM_database-Gene_Locus_related_with_DE
Genes (25): AQP5, ATXN3, CCR5, DRD5, EDARADD, ERCC2, ESR1, ESR2, FGF10, FGFR2, FMR1, GSN, HLA-DRA, IARS2, ICAM1, IFNG, LACRT, MAB21L1, MPLKIP, MUC16, NFKB1, NOD2, SCN11A, SCN9A, TRAF3

Column: 40360_2025_994_MOESM2_ESM.xls-672_genes_in_GeneCards_database-Gene_related_with_DE
Genes (533): AAAS, AAGAB, AARS1, ABCA12, ABCA4, ACE, ACE2, ADAMTSL3, ADCYAP1R1, ADIRF, ADORA3, AEBP1, AGMAT, AIRE, AKR1B15, AKR1C1, ALB, ALOX12B, ALOXE3, ANAPC16, ANKRD49, APOH, AQP3, AQP5, AR, ARG1, ARG2, ARMC8, ATG101, ATG7, ATP1A2, ATP1B1, ATP2A1, ATP2A2, ATP2A3, ATP2C1, B2M, BCL10, BCO1, BDNF, BHLHA15, BLTP1, BMAL1, BMP6, BPIFA1, BPIFA2, BRCC3, BTNL2, C1QL1, C4A, C9orf152, CA2, CA6, CALCOCO1, CALR, CARS1, CASP1, CASP8, CCDC57, CCK, CCL21, CCL28, CCL3, CCL4, CCNG1, CCR1, CCR5, CCR7, CD28, CD36, CD4, CD40, CD40LG, CD44, CD79A, CD80, CD86, CD8A, CDH1, CDH3, CDSN, CENPB, CENPC, CERS3, CFH, CFTR, CGAS, CHIA, CHRM3, CIAO2A, CIROP, CISD2, CKAP4, CLDN1, CLU, CMTM6, CNPY3, CNTN1, COCH, COL17A1, COL9A2, CRP, CRPPA, CRTAC1, CRYAA, CSF1, CST1, CTSS, CX3CL1, CX3CR1, CXCL10, CXCL13, CXCL14, CXCL17, CXCL2, CXCL8, CXCR3, CYP26A1, CYP4F22, CYRIA, DCHS1, DCHS2, DEFB1, DEFB109B, DEFB4A, DLAT, DLL1, DLX2, DMBT1, DNAH8, DNAJB6, DNASE1, DSC2, DSC3, DSG1, DSG3, DSG4, DSP, DTD1, DUSP10, ECPAS, EDA, EDNRA, EFL1, EFNA5, EGF, EGFR, EGLN2, EHF, EPB41L2, ERAP1, ERBB2, ERBB3, ERCC2, ERCC3, ERCC6, ERCC8, ESR1, ETV4, ETV5, EXTL2, FABP5, FAM120C, FAM180A, FAM241B, FAR1, FAR2, FAS, FASLG, FBN1, FCGR3B, FGF10, FGF16, FGF17, FGF18, FGF2, FGF20, FGF22, FGF3, FGF4, FGF5, FGF6, FGF7, FGF8, FGF9, FGFR2, FGFR3, FLG, FOXC1, FOXO1, FOXO3, FRMD4A, FTH1, FTL, FURIN, GABBR2, GALNT1, GALNT13, GCH1, GDNF, GJB2, GJB6, GLA, GLYR1, GMPPA, GNG10, GNL3, GPATCH11, GPR68, GSN, GSTP1, GTF2E2, GTF2H5, GZMA, GZMB, HAMP, HBG2, HFE, HGF, HK1, HLA-A, HLA-B, HLA-C, HLA-DRA, HLA-DRB1, HLA-G, HPSE, HSPG2, HTN1, HTT, IARS2, ICAM1, IFNA1, IFNG, IFNGR1, IGF1, IGFBP3, IKZF1, IL10, IL12A, IL13, IL17A, IL17RA, IL1A, IL1B, IL1R1, IL1RN, IL2, IL20, IL22, IL23A, IL23R, IL2RA, IL33, IL33R, IL37, IL4, IL6, IL6R, IL7, INHBB, INS, ITGA4, ITGA6, ITGAL, ITGB2, ITPR1, IVL, JAG1, JUP, KCNB2, KCNK5, KIR2DS2, KLRC4, KMT2D, KRT1, KRT10, KRT13, KRT5, LACRT, LAMA2, LBR, LCN1, LGALS1, LGALS3, LIPN, LMBR1L, LORICRIN, LOX, LRAT, LTBR, LTF, LYZ, LYZL1, MAB21L1, MALT1, MAML3, MAP1LC3A, MAPK14, MAPK8, MARVELD1, MBD1, MBP, MBTPS2, MEFV, METTL3, MGAM, MMP1, MMP2, MMP3, MMP9, MOG, MPLKIP, MPO, MSX1, MT-CYB, MT-ND4, MTHFR, MTOR, MTPN, MTTP, MUC1, MUC16, MUC2, MUC4, MUC5AC, MUC6, MUC7, NAV2, NET1, NFE2L2, NFIB, NFIC, NFKB1, NGF, NIPAL4, NLRP1, NLRP3, NMT1, NOD2, NOS2, NOTCH1, NOTCH2, NOTCH3, NPR1, NRTN, NRXN1, NTF3, NUTM2A, OCLN, OPRPN, OR2K2, ORM1, OXT, P2RX3, P2RY1, P2RY11, P2RY12, P2RY14, P2RY2, P2RY4, P2RY6, PALMD, PAX5, PAX6, PAX8, PAX9, PCK2, PDE1C, PDZRN4, PENK, PF4, PF4V1, PHETA1, PHF14, PHKA2, PIEZO2, PIP, PITX2, PLA2G1B, PLA2G2A, PLAU, PLEK, PLTP, PNPLA1, POLR1H, PPP1CB, PPP1R17, PPP2R2B, PRB1, PRCC, PRDX2, PRG4, PRKACB, PRKCA, PRKG1, PRL, PROS1, PRR4, PRTN3, PTGER3, PTPN22, R3HCC1L, RARA, RARB, RARS1, RBP1, RBP4, RECQL, RFNG, RHO, RNASE1, RNF113A, RNF125, RNPC3, RO60, RPF2, RPL36A-HNRNPH2, S100A11, S100A8, S100A9, SACK1E, SCN9A, SDC1, SDC2, SDR9C7, SELE, SELENOK, SELENOP, SERPINF1, SLC44A1, SLIT3, SMR3A, SNX18, SPANXA1, SPANXA2, SPDEF, SPINT2, SPRR1A, SPRR1B, SPRR2B, SPTAN1, SQSTM1, SREBF1, SSB, STAT4, STING1, STRIT1, STX4, TAC1, TACSTD2, TARS1, TAS2R20, TBC1D8, TENT2, TENT4B, TFAM, TFF1, TFF2, TFF3, TGFB1, TGFB2, TGM1, THBS1, THSD7A, TIMP1, TIMP2, TIMP3, TJP1, TLR10, TLR2, TLR3, TLR4, TLR7, TLR8, TMPRSS2, TMSB4X, TNF, TNFAIP6, TNFRSF1A, TNFSF10, TNFSF13B, TP63, TPBG, TPO, TPSAB1, TRAK1, TRAPPC10, TRAPPC11, TREH, TRIM15, TRIM21, TRIM44, TRPC1, TRPC3, TRPC4, TRPC5, TRPC6, TRPM8, TRPV1, TRPV2, TRPV3, TRPV4, TSHZ2, TTR, TUT1, TUT4, TWIST2, UBAC2, UBD, UBE3D, UHRF1, USP53, VAMP2, VCAM1, VCL, VDR, VEGFA, VIP, WDFY3, WDHD1, WNT10A, WSCD2, XDH, XRCC1, YAE1, ZFAND2B, ZFP57, ZFPM2, ZFX, ZNF217, ZNF483, ZNF557

Column: 40360_2025_994_MOESM2_ESM.xls-680_intersecting_genes-Intersecting_genes_related_with_DE
Genes (540): AAAS, AAGAB, AARS1, ABCA12, ABCA4, ACE, ACE2, ADAMTSL3, ADCYAP1R1, ADIRF, ADORA3, AEBP1, AGMAT, AIRE, AKR1B15, AKR1C1, ALB, ALOX12B, ALOXE3, ANAPC16, ANKRD49, APOH, AQP3, AQP5, AR, ARG1, ARG2, ARMC8, ATG101, ATG7, ATP1A2, ATP1B1, ATP2A1, ATP2A2, ATP2A3, ATP2C1, ATXN3, B2M, BCL10, BCO1, BDNF, BHLHA15, BLTP1, BMAL1, BMP6, BPIFA1, BPIFA2, BRCC3, BTNL2, C1QL1, C4A, C9orf152, CA2, CA6, CALCOCO1, CALR, CARS1, CASP1, CASP8, CCDC57, CCK, CCL21, CCL28, CCL3, CCL4, CCNG1, CCR1, CCR5, CCR7, CD28, CD36, CD4, CD40, CD40LG, CD44, CD79A, CD80, CD86, CD8A, CDH1, CDH3, CDSN, CENPB, CENPC, CERS3, CFH, CFTR, CGAS, CHIA, CHRM3, CIAO2A, CIROP, CISD2, CKAP4, CLDN1, CLU, CMTM6, CNPY3, CNTN1, COCH, COL17A1, COL9A2, CRP, CRPPA, CRTAC1, CRYAA, CSF1, CST1, CTSS, CX3CL1, CX3CR1, CXCL10, CXCL13, CXCL14, CXCL17, CXCL2, CXCL8, CXCR3, CYP26A1, CYP4F22, CYRIA, DCHS1, DCHS2, DEFB1, DEFB109B, DEFB4A, DLAT, DLL1, DLX2, DMBT1, DNAH8, DNAJB6, DNASE1, DRD5, DSC2, DSC3, DSG1, DSG3, DSG4, DSP, DTD1, DUSP10, ECPAS, EDA, EDARADD, EDNRA, EFL1, EFNA5, EGF, EGFR, EGLN2, EHF, EPB41L2, ERAP1, ERBB2, ERBB3, ERCC2, ERCC3, ERCC6, ERCC8, ESR1, ESR2, ETV4, ETV5, EXTL2, FABP5, FAM120C, FAM180A, FAM241B, FAR1, FAR2, FAS, FASLG, FBN1, FCGR3B, FGF10, FGF16, FGF17, FGF18, FGF2, FGF20, FGF22, FGF3, FGF4, FGF5, FGF6, FGF7, FGF8, FGF9, FGFR2, FGFR3, FLG, FMR1, FOXC1, FOXO1, FOXO3, FRMD4A, FTH1, FTL, FURIN, GABBR2, GALNT1, GALNT13, GCH1, GDNF, GJB2, GJB6, GLA, GLYR1, GMPPA, GNG10, GNL3, GPATCH11, GPR68, GSN, GSTP1, GTF2E2, GTF2H5, GZMA, GZMB, HAMP, HBG2, HFE, HGF, HK1, HLA-A, HLA-B, HLA-C, HLA-DRA, HLA-DRB1, HLA-G, HPSE, HSPG2, HTN1, HTT, IARS2, ICAM1, IFNA1, IFNG, IFNGR1, IGF1, IGFBP3, IKZF1, IL10, IL12A, IL13, IL17A, IL17RA, IL1A, IL1B, IL1R1, IL1RN, IL2, IL20, IL22, IL23A, IL23R, IL2RA, IL33, IL33R, IL37, IL4, IL6, IL6R, IL7, INHBB, INS, ITGA4, ITGA6, ITGAL, ITGB2, ITPR1, IVL, JAG1, JUP, KCNB2, KCNK5, KIR2DS2, KLRC4, KMT2D, KRT1, KRT10, KRT13, KRT5, LACRT, LAMA2, LBR, LCN1, LGALS1, LGALS3, LIPN, LMBR1L, LORICRIN, LOX, LRAT, LTBR, LTF, LYZ, LYZL1, MAB21L1, MALT1, MAML3, MAP1LC3A, MAPK14, MAPK8, MARVELD1, MBD1, MBP, MBTPS2, MEFV, METTL3, MGAM, MMP1, MMP2, MMP3, MMP9, MOG, MPLKIP, MPO, MSX1, MT-CYB, MT-ND4, MTHFR, MTOR, MTPN, MTTP, MUC1, MUC16, MUC2, MUC4, MUC5AC, MUC6, MUC7, NAV2, NET1, NFE2L2, NFIB, NFIC, NFKB1, NGF, NIPAL4, NLRP1, NLRP3, NMT1, NOD2, NOS2, NOTCH1, NOTCH2, NOTCH3, NPR1, NRTN, NRXN1, NTF3, NUTM2A, OCLN, OPRPN, OR2K2, ORM1, OXT, P2RX3, P2RY1, P2RY11, P2RY12, P2RY14, P2RY2, P2RY4, P2RY6, PALMD, PAX5, PAX6, PAX8, PAX9, PCK2, PDE1C, PDZRN4, PENK, PF4, PF4V1, PHETA1, PHF14, PHKA2, PIEZO2, PIP, PITX2, PLA2G1B, PLA2G2A, PLAU, PLEK, PLTP, PNPLA1, POLR1H, PPP1CB, PPP1R17, PPP2R2B, PRB1, PRCC, PRDX2, PRG4, PRKACB, PRKCA, PRKG1, PRL, PROS1, PRR4, PRTN3, PTGER3, PTPN22, R3HCC1L, RARA, RARB, RARS1, RBP1, RBP4, RECQL, RFNG, RHO, RNASE1, RNF113A, RNF125, RNPC3, RO60, RPF2, RPL36A-HNRNPH2, S100A11, S100A8, S100A9, SACK1E, SCN11A, SCN9A, SDC1, SDC2, SDR9C7, SELE, SELENOK, SELENOP, SERPINF1, SLC44A1, SLIT3, SMR3A, SNX18, SPANXA1, SPANXA2, SPDEF, SPINT2, SPRR1A, SPRR1B, SPRR2B, SPTAN1, SQSTM1, SREBF1, SSB, STAT4, STING1, STRIT1, STX4, TAC1, TACSTD2, TARS1, TAS2R20, TBC1D8, TENT2, TENT4B, TFAM, TFF1, TFF2, TFF3, TGFB1, TGFB2, TGM1, THBS1, THSD7A, TIMP1, TIMP2, TIMP3, TJP1, TLR10, TLR2, TLR3, TLR4, TLR7, TLR8, TMPRSS2, TMSB4X, TNF, TNFAIP6, TNFRSF1A, TNFSF10, TNFSF13B, TP63, TPBG, TPO, TPSAB1, TRAF3, TRAK1, TRAPPC10, TRAPPC11, TREH, TRIM15, TRIM21, TRIM44, TRPC1, TRPC3, TRPC4, TRPC5, TRPC6, TRPM8, TRPV1, TRPV2, TRPV3, TRPV4, TSHZ2, TTR, TUT1, TUT4, TWIST2, UBAC2, UBD, UBE3D, UHRF1, USP53, VAMP2, VCAM1, VCL, VDR, VEGFA, VIP, WDFY3, WDHD1, WNT10A, WSCD2, XDH, XRCC1, YAE1, ZFAND2B, ZFP57, ZFPM2, ZFX, ZNF217, ZNF483, ZNF557
